Source: Rummagene, which extracts columns of genes from supplementary tables. Genes are given as human symbols even where the study used another organism, and not in the table's order.

Genes (41): LNX1, FIP1L1, CD44, SH3PXD2A, NPAT, SALL1, COG6, STN1, LRRC31, MRPS31, UIMC1, SLC38A2, BET1L, MYNN, DMRT1, RIC8A, C11orf65, TNRC6B, CDC42, SCGB1C1, POGLUT3, SULT1B1, FOXO1, KANK1, ACAT1, SLC38A1, TERT, CUL5, SLC25A15, EXPH5, HK3, GREB1, CIMAP1A, LRRC34, ZNF346, SYNE1, ATM, PSMD13, WNT4, SIRT3, ACTRT3
Column: elife-37110-supp6.xlsx-Gene_prioritization-Ensembl_gene_ID
Caption: The resulting target gene prioritization, pathway enrichment and tissue enrichment results are given in **Supplementary file 6**  Pathway-based analysis of the genome-wide significant SNPs.Includes target gene prioritization, pathway enrichment and tissue-specific expression profiling results from the DEPICT framework (details in the Methods section)

Genes (40): LRRC34, COG6, PSMD13, CUL5, SCGB1C1, KANK1, WNT4, POGLUT3, MYNN, SYNE1, NPAT, TNRC6B, ATM, ZNF346, ACAT1, TERT, SALL1, DMRT1, EXPH5, SULT1B1, SLC25A15, SH3PXD2A, LNX1, RIC8A, UIMC1, STN1, HK3, FIP1L1, LRRC31, BET1L, CIMAP1A, CD44, SIRT3, SLC38A2, CDC42, GREB1, MRPS31, SLC38A1, FOXO1, C11orf65
Column: elife-37110-supp6.xlsx-Gene_prioritization-Gene_symbol

Genes (365): CEP72, NKD2, SLC25A15, BACC1, ATP5MK, NOD2, BCL6B, KIF4A, RPL35A, UGT2A2, ZDHHC11B, MBNL3, DLG1, PER1, RAB24, FAM153A, TAF5, MRPL36, NAA16, DCPH1, EP300, MPDU1, OGT, ANO6, CLTB, ACAP1, DMRT3, ZNF346, POLR2A, RNASEK, P2RY4, PHC3, SEC62, BRD9, SLC13A5, DOK3, STN1, ALKBH8, ELMOD1, ZDHHC11, SLC7A14, SKIL, ATP6V1C2, RASL11B, TMED9, CABS1, TCP11L1, RUFY3, ATF4, EIF5A, VIP, ARHGEF15, EPHB2, KANK1, LDLRAD2, CNNM2, ACTRT3, MGAT3, SLC7A3, GABARAP, GPRIN1, NOP16, DLG4, STK26, TMEM102, SYNGR1, LMLN, AHRR, CLDN7, FOXO4, CD151, IGBP1, UTP3, WT1, SH3PXD2A, C1QA, MXD3, XAF1, SACK1F, ALOX15B, TRIP13, INA, KDM6B, TOX3, GRAP2, MYNN, FYTTD1, THOC3, TP53, MTRF1L, GATD1, PDLIM7, NAA38, COG6, UGT2A1, RPL26, LNX1, HSPG2, TSPAN4, DEPDC7, ARID2, USP48, WRAP53, MELTF, ZBTB4, NCBP2AS2, ROCK2, C1QB, CD68, PRR7, AP2A2, GSTO2, ABTB2, CYB5D1, PDZD11, AMIGO2, PFAS, MTRF1, RNF44, POGLUT3, LRRC34, IL2RG, PDCD6, RPS19BP1, SGSM3, CYLD, WNT4, CD44, RAP1GAP, ENTHD1, CFAP43, MYH10, ELF1, TPPP, SALL1, RGS14, CDC42, PCED1B, POLR2L, ITGB1BP2, RMND1, FJX1, NBPF3, UGT2B11, SLC16A13, KCNF1, SLC25A22, CXorf65, DCDC1, ACAT1, PDIA6, COL17A1, SLC25A35, TNFSF12, ENAM, PDGFRA, SLK, HIGD2A, CHADL, SLC12A7, FIP1L1, CNTROB, UNC5A, XPNPEP3, RANGAP1, C1QC, BORCS6, BDH1, TRIM44, LRRC31, FGFR4, TEX11, CAPRIN1, RBX1, MRTFA, SLC35F2, CRACR2B, CCDC170, ATP1B2, EDA, MCHR1, TAF1, FOXO1, FAF2, DVL2, NONO, FXR2, SHBG, SCFD2, EIF4G3, DBN1, NDEL1, GSTO1, EXOC3, TRAPPC1, PDHX, TSPAN17, C11orf65, CACNA1I, ELP4, GRK6, NSD1, PDCD11, NLGN3, SOX15, NLGN2, DDX10, ATM, E2F6, SCAF11, LMAN2, FAM193B, IMMP1L, CSTF3, CEND1, CIMIP5, WBP4, PNPLA2, RAP2C, HTN3, DMRT2, CXCR3, LRCH3, SIMC1, EIF3M, RUBCN, HS6ST2, CHID1, YBX2, KRABD2, FOXD4, ELP5, ZBTB40, KBTBD6, SLC38A2, DLG3, ALPL, NKD1, SNX20, PRELID1, NEURL1, SENP5, PRKCI, MIEF1, SENP3, SYNE1, RANGRF, NAT10, SAT2, ADSL, UIMC1, FBXO5, LDLRAD3, SLC25A17, EXPH5, DNAH2, SLC66A3, DDX41, CLPTM1L, NDUFS6, MYCT1, CLEC10A, CAT, SLC38A1, MECOM, DMRT1, PAMR1, PCGF6, TNFSF13, SULT1B1, GPR160, DNAJC24, LPCAT1, CTDNEP1, FRMD7, TMEM88, CTC1, EFNB3, GPS2, B4GALT7, ASGR1, SLC1A2, SLC38A4, UGT2B7, LRRIQ4, PRRG4, ECE1, ZBTB2, NEURL4, VWA8, NT5C2, ERVMER34-1, SULT1E1, TNK1, PIDD1, RAB39A, HES7, CLDN11, FBXO39, ITPRIP, HK3, SFR1, ARL10, CHD3, HIPK3, EHF, ACADVL, SORCS3, TEKT1, TAB1, LPIN1, QSER1, MED12, HNRNPA1L3, DRC9, KCTD11, CHIC2, KBTBD7, ASGR2, AKAP12, TNFSF12-TNFSF13, ZNG1A, EIF4A1, ESR1, TNRC6B, CUL5, GREB1, RGS17, CHRNB1, PIGZ, TMEM256, RPLP2, RGCC, CALHM2, SLC16A11, IGSF1, RCN1, AURKB, SLC2A4, FGF11, CWF19L2, SLC6A3, NPAT, SLN, KDM1A, RPL3, ZMYM3, JCHAIN, APIP, KCNAB3, DOCK8, GCNA, L3MBTL2, NOL10, LUZP1, NCBP2, SNX12, TMEM107, ST13, PHF23, VAMP2, KIAA1191, CFAP58, KIT, MRPS31
Column: elife-37110-supp4.xlsx-cis_permutation_pass_annotated-Gene
Caption: (rs5936989; Appendix 1—figure 11). The full list of eQTL statistics can be found from **Supplementary file 4**  All the cis-eQTL summary statistics.Tumors (T) and myometrium normal tissues (N) were analyzed separately. For each SNP, we report the local permutation test results from FastQTL (details in the Methods section)

Genes (12): ATM, ESR1, DMRT1, TERT, STN1, TP53, WT1, FOXO1, CD44, GREB1, SALL1, MED12
Column: elife-37110.nxml--Likely_disease_gene
Caption: # Previous associations to endometriosis, lung adenocarcinoma, glioma or telomere length; see literature in **Appendix 1—table 11**  GWAS catalog and references to earlier literature on GRS SNPs.The GRS SNPs rs10936600, rs11674184, rs2235529, rs2736100, rs2853676, rs72709458 and rs78378222 were found in the GWAS catalog (version 1.0.1; www.ebi.ac.uk/gwas). The numbers for allele frequency (AF), odds-ratio (OR) and association (P) follow those reported in the GWAS catalogTERTTP53WNT4-GREB1

Genes (36): WNT4, UGT2A1, EPHB2, SULT1B1, LNX1, SOX15, DMRT1, CTC1, NT5C2, ZDHHC11B, SKIL, CDC42, TOX3, TEX11, ALPL, HNRNPA1L3, SALL1, KDM6B, TRIP13, DNAH2, LRRIQ4, TRAPPC1, SLC7A3, SENP3, NDUFS6, RUFY3, FOXO1, FRMD7, ACAP1, PRRG4, ITPRIP, AMIGO2, TNRC6B, MBNL3, LPIN1, TNK1
Column: elife-37110.nxml--Gene

Genes (7): FASN, TNRC6B, SLK, CYTH4, PCNX2, PMS1, BET1L
Column: elife-37110.nxml--Suggested_gene

Paper: PMC6203434
